Paper: PMC11309106
Source: Rummagene, which extracts columns of genes from supplementary tables. Genes are given as human symbols even where the study used another organism, and not in the table's order.

Column: 973206300200460.nxml-Table_1-Common_name
Genes (30): CCR1 FLT1 HDAC3 KARS1 FLT3 CYP2C9 PDGFRA HCK RET EPHA3 TEK RIPK1 FES HDAC6 FGFR1 CYP2C19 SCN9A HDAC4 SRC CYP3A4 PDGFRB INSR EPHB4 CYP2D6 CYP1A2 LYN FGFR3 BMX BACE2 ORAI1

Column: 973206300200460.nxml-Table_3-User_ID; 973206300200460.nxml-Table_3-Gene_Symbol
Genes (25): EPHA3 ICAM1 CCR1 FLT3 F2R RET ABL1 NPY5R PDGFRB LYN FGFR1 GSTP1 KARS1 FLT1 TEK SRC FGFR2 PDGFRA HCRTR1 INSR MAP3K12 EPHB4 FGFR3 NTRK3 IGF1R

Column: 973206300200460.nxml-Table_4-User_ID; 973206300200460.nxml-Table_4-Gene_Symbol
Genes (15): FLT1 PDGFRB INSR EPHA3 NTRK3 FGFR1 TGFBR1 EPHB4 RET PDGFRA FGFR3 TEK IGF1R FGFR2 FLT3

Column: 973206300200460.nxml-Table_5-User_ID; 973206300200460.nxml-Table_5-Gene_Symbol
Genes (7): SRC PDGFRA FGFR3 FLT3 FGFR1 PDGFRB FGFR2
